Source: Rummagene, which extracts columns of genes from supplementary tables. Genes are given as human symbols even where the study used another organism, and not in the table's order.

Genes (29): ACKR4, ADH1C, ADRB2, AKR7A3, CAV1, CDH17, CFAP276, CYP24A1, CYP4B1, DNAJC12, EMP2, ENTREP1, EREG, FAM177B, FAM216B, FGFBP2, HIGD1B, ID4, MSMB, NCKAP5, NPTX1, PPP1R14D, SCGB1A1, SPMIP6, SYT12, TEKT1, TPPP3, TRPM8, VSIG1
Column: 13287_2022_2859_MOESM9_ESM.docx-0-Gene_name
Caption: shorter survival time and implied these genes were positively associated with resistance (Additional file **9**)  Additional file 9. Table S4. The HRs of the 32 candidate resistance genes in lung cancer

Genes (18): ABCB1, ADRB2, AGER, CA4, CD36, CLIC5, COL6A6, ECRG4, EMP2, FCN3, FXYD1, GPIHBP1, MARCO, SFTPA1, SFTPA2, SFTPD, SLC1A1, TEK
Column: 13287_2022_2859_MOESM7_ESM.docx-0-SYMBOL
Caption: membrane, collagen trimer and apical part of cell components (Fig. 1D and Additional file **7**)  Additional file 7. Table S2. The downregulated genes in collagen and apical part cell function

Genes (17): ABCB1, ADRB2, CA4, CD36, CLIC5, COL6A6, ECRG4, EMP2, FCN3, FXYD1, GPIHBP1, MARCO, SFTPA1, SFTPA2, SFTPD, SLC1A1, TEK
Column: 13287_2022_2859_MOESM7_ESM.docx-0-ENSEMBL
Caption: membrane, collagen trimer and apical part of cell components (Fig. 1D and Additional file **7**)  Additional file 7. Table S2. The downregulated genes in collagen and apical part cell function

Genes (15): ADH1C, BMI1, CYP24A1, DNAJC12, EMP2, EREG, GAPDH, HIGD1B, KLF4, MYC, NPTX1, PAEP, TRPM8, VIM, ZEB1
Column: 13287_2022_2859_MOESM10_ESM.docx-0-Gene
Caption: All the RT-PCR primer sequences used in this study are listed in Additional file **10**  Additional file 10. Table S5. The sequence of qPCR primers used in the study

Genes (7): ABCC2, AGT, AQP5, RAB3B, SLC1A7, SYT12, SYT13
Column: 13287_2022_2859_MOESM6_ESM.docx-0-SYMBOL; 13287_2022_2859_MOESM6_ESM.docx-0-ENSEMBL
Caption: collagen catabolic processes were enriched in these upregulated genes (Fig. 1C and Additional file **6**)  Additional file 6. Table S1. The upregulated genes in drug transport process

Paper: PMC9102725
